Paper: PMC8962083
Source: Rummagene, which extracts columns of genes from supplementary tables. Genes are given as human symbols even where the study used another organism, and not in the table's order.

Column: 12931_2022_Article_1987.nxml--Unnamed_0
Caption: A total of 79 rare, disease-causing variants (mutations) were identified in 74 of the **3**  (Likely) pathogenic variants in non-BMPR2 genesACVRL1AQP1ATP13A3EIF2AK4ENGGDF2KCNK3SMAD9SOX17TBX4
Genes (11): ACVRL1 AQP1 ATP13A3 BMPR2 EIF2AK4 ENG GDF2 KCNK3 SMAD9 SOX17 TBX4

Column: 12931_2022_Article_1987.nxml--Gene
Caption: A total of 79 rare, disease-causing variants (mutations) were identified in 74 of the **3**  (Likely) pathogenic variants in non-BMPR2 genesACVRL1AQP1ATP13A3EIF2AK4ENGGDF2KCNK3SMAD9SOX17TBX4
Genes (10): ACVRL1 AQP1 ATP13A3 EIF2AK4 ENG GDF2 KCNK3 SMAD9 SOX17 TBX4
